Paper: PMC9411435
Gene lists read by software from the paper's tables and supplementary files (Rummagene). Names were converted to human gene symbols, whatever the organism studied; row order is not kept.

Column: 12672_2022_532_MOESM2_ESM.xlsx-Talbe_S1_Limme_resul_of_type_2-表格_1
Caption: Supplementary file 2 (XLSX 21 KB). Table S1 Results of the limma analysis of significantly differentially expressed genes between the high and low Type 2 pathways. Table S2 Coefficients of the PEMCS model. Table S3 List of metabolism marker genes. Table S4 List of immune feature marker genes. Table S5 Clinical data and PECMS results of our single-center retrospective cohort of pancreatic cancer
Genes (30): AHNAK2 AREG CALB2 CDA CDH3 CLIC3 COL10A1 COL17A1 CRYBG2 ELAPOR1 FN1 GJB2 GPRC5A IL1RN IL20RB INHBA KLHL32 KRT17 KRT7 LAMB3 LAMC2 MARCO MMP11 OLR1 POSTN SEMA7A SLC2A1 TMPRSS4 TREM1 WNT10A

Column: 12672_2022_532_MOESM2_ESM.xlsx-Table_S2_Coefficients_of_PECMS-Unnamed_1
Genes (17): AHNAK2 AREG CDA CDH3 CLIC3 COL17A1 FN1 GJB2 GPRC5A INHBA KLHL32 LAMC2 MARCO POSTN SEMA7A SLC2A1 WNT10A

Column: 12672_2022_532_MOESM2_ESM.xlsx-Table_S2_Coefficients_of_PECMS-Unnamed_3
Genes (8): AREG CDA COL17A1 FN1 INHBA KLHL32 POSTN SLC2A1

Column: 12672_2022_532_MOESM2_ESM.xlsx-Table_S4_Immune_genes-Unnamed_1
Genes (155): ABI3 ADA2 ADGRG5 AGAP2 AIM2 AKNA ALOX5AP ANKRD44 ARHGAP30 ARHGDIB ARMCX6 ASTN1 BCL11B BLOC1S2 BMP2K BMP4 C1QA C1QB C1QC C1orf162 C3AR1 CCL4 CCR5 CCR7 CD4 CD40LG CD52 CD53 CD7 CD74 CD80 CD86 CMIP CORO1A CRTAM CSF2RB CST7 CTSW CXCR6 CYTH1 DNAAF8 DTX3L EAF2 EFNA4 EOMES FAP FCGR3A FCRL1 FCRL5 FERMT3 FPR3 FXN FYB1 GAB3 GFI1 GIMAP4 GIMAP6 GIMAP7 GMFG GPR65 GZMA GZMB GZMH HAVCR2 HCST HLA-DOB ICAM3 IL12RB1 IL15RA IL21R INHBA INSYN2B ITGA4 ITGAM ITGAX ITGB2 JAK3 JAKMIP1 KCNAB2 KLRC2 LAIR1 LAPTM5 LAX1 LCK LCP2 LILRB1 LILRB4 LRRC18 LRRTM3 LST1 LYZ MICAL1 MPEG1 MS4A1 MS4A6A MSR1 MX1 MYO1G NCF4 NCKAP1L NLRC3 NLRC5 NME9 NOD2 NPL NTM P2RY13 PARP12 PDCD1LG2 PIK3R5 PLCB2 PLEK PLXNC1 POU2AF1 PRRT1 PSMB10 PTCH2 PTPRC RCN3 RHOH RIPK1 RNASE6 SAMD9 SASH3 SCML4 SELL SELPLG SIGLEC14 SIRPG SLA SLA2 SLAMF8 SLC37A2 SLC4A4 SPI1 STAP1 TAPBP TASL TDO2 TESPA1 TFEC TIGIT TLR6 TNFRSF8 TRIM14 TYROBP UGT1A3 UGT1A5 UGT1A6 UNC80 VSTM4 WIPF1 ZCCHC24 ZNF683 ZSWIM5
